Paper: PMC4416191 (part 14 of 15)
Gene lists read by software from the paper's tables and supplementary files (Rummagene). Names were converted to human gene symbols, whatever the organism studied; row order is not kept.

Column: 1471-2164-16-S4-S1-S5.xlsx-core_pairs_LAML-ceRNA2
Genes (2162): ABCA1, ABCE1, ABI1, ABITRAM, ABLIM1, ACACA, ACADM, ACBD3, ACLY, ACO1, ACP2, ACSL1, ACSL3, ACTMAP, ACTR1A, ACTR2, ADA2, ADAM9, ADD3, ADGRA3, ADGRB3, ADGRG1, ADGRL3, ADGRL4, ADH5, ADIPOR2, ADPGK, ADSS2, AFTPH, AGK, AGL, AGO1, AGPAT5, AHCYL1, AK1, AK2, AKAP11, AKTIP, ALDH3A2, ALDH7A1, ALG6, ALG9, ALKBH1, AMFR, AMOTL2, ANK2, ANKMY2, ANKRD10, ANKRD17, ANKRD27, ANKRD46, ANKRD49, ANKRD6, ANOS1, ANP32E, ANXA4, ANXA6, AOPEP, AP1G1, AP1S2, AP2B1, AP2M1, AP3D1, AP3M2, AP3S2, APLP2, APMAP, APOLD1, APP, APPBP2, APPL1, APPL2, AQP1, AQP4, ARCN1, AREL1, ARF1, ARF3, ARF6, ARFGAP3, ARFIP2, ARHGAP12, ARHGAP29, ARHGAP5, ARHGEF18, ARHGEF2, ARHGEF3, ARHGEF6, ARHGEF7, ARID1A, ARID5B, ARL1, ARL4A, ARL4C, ARMC1, ARMCX3, ARNT2, ASAH1, ASCC3, ASH2L, ASRGL1, ASTN1, ASXL2, ATF1, ATG12, ATG5, ATP10D, ATP1A2, ATP1B2, ATP2A2, ATP2B1, ATP2B4, ATP2C1, ATP6V0E1, ATP6V1A, ATP6V1B2, ATP6V1D, ATP6V1E1, ATP6V1G2, ATP9A, ATRX, ATXN1, ATXN10, ATXN2, AUTS2, AZIN1, B3GAT1, B4GALT5, BACE1, BAG1, BAG5, BAZ1B, BAZ2B, BBS1, BBS10, BCL10, BCL2L13, BCL6, BCL7B, BCLAF1, BDH2, BECN1, BET1, BEX4, BFAR, BID, BIN1, BLCAP, BMAL1, BMERB1, BMI1, BMPR1A, BNIP3, BPGM, BPTF, BRD3, BRD4, BSCL2, BSDC1, BTAF1, BTBD1, BTBD3, BUB3, BUD23, BZW1, C11orf58, C1D, C1orf174, C1orf216, C2CD5, C2orf42, C3AR1, C5orf15, C5orf22, C6orf120, C6orf62, C9orf78, CA12, CA2, CAAP1, CAB39, CACYBP, CADM1, CALCOCO2, CALD1, CALM1, CALM3, CALR, CALU, CAMLG, CAMSAP2, CAND1, CANT1, CANX, CAP2, CAPRIN1, CAPRIN2, CAPZA1, CAPZA2, CAPZB, CARHSP1, CASC3, CASD1, CASK, CASP3, CAST, CAV1, CAVIN1, CBFB, CBR4, CBX1, CBX3, CBX5, CBX6, CCDC28A, CCDC47, CCDC86, CCDC92, CCN1, CCN2, CCNB1, CCNC, CCND2, CCND3, CCNG1, CCT6A, CD151, CD163, CD164, CD2BP2, CD302, CD44, CD46, CD47, CD53, CD59, CD83, CD93, CDC23, CDC25B, CDC42, CDC42BPA, CDC50A, CDIPT, CDKN1A, CDKN1B, CDKN2AIP, CDS2, CDV3, CDYL, CEBPG, CELSR2, CENPF, CENPU, CEP170, CEP350, CEP57, CEP68, CEPT1, CERK, CERT1, CES2, CHCHD3, CHCHD7, CHD1, CHD9, CHFR, CHL1, CHMP1B, CHMP2B, CHMP7, CHORDC1, CHST10, CHST12, CHST2, CHSY1, CIAO1, CIAPIN1, CIRBP, CISD1, CKAP2, CKAP4, CKS1B, CLASP1, CLASP2, CLCN3, CLDND1, CLEC2B, CLIC4, CLINT1, CLIP2, CLK4, CLN5, CLSTN1, CMTM6, CNDP2, CNIH1, CNOT2, CNOT7, CNOT8, CNP, CNTNAP1, COASY, COBL, COG2, COG5, COIL, COL1A2, COL3A1, COL4A1, COL4A2, COL4A5, COL5A2, COL6A3, COLEC12, COLGALT2, COMMD10, COMMD8, COMMD9, COMT, COPA, COPS2, COPS7A, COPS8, COPZ1, COQ10B, COQ9, CORO1C, CORO2B, COTL1, COX11, COX7A2L, CP, CPD, CPNE1, CPNE3, CPSF4, CPSF6, CRBN, CREB3L2, CREBL2, CREG1, CRIM1, CRK, CRLF3, CRMP1, CRNKL1, CROT, CRTC3, CRY1, CRYZ, CRYZL1, CS, CSDE1, CSE1L, CSF1R, CSNK1A1, CSNK1D, CSNK1E, CSNK1G2, CSNK2A1, CSRP1, CTBP2, CTCF, CTDSP1, CTDSP2, CTNNA1, CTNNBIP1, CTNND1, CTNND2, CTR9, CTSA, CTSK, CTSO, CTSS, CUL1, CUL2, CUL3, CUL4A, CUL5, CX3CR1, CXADR, CXCL10, CXCL14, CYB5B, CYB5R1, CYB5R4, CYBC1, CYBRD1, CYFIP2, CYP51A1, CYREN, CYRIB, DAAM1, DAAM2, DAB2, DAG1, DAP, DAP3, DARS1, DAZAP2, DBF4, DBN1, DCK, DCLK1, DCN, DCP1A, DCP2, DCPH1, DCTD, DCTN4, DCTN6, DCUN1D1, DDB1, DDHD2, DDIT4, DDOST, DDX17, DDX18, DDX21, DDX23, DDX3X, DDX42, DDX46, DDX47, DEGS1, DEK, DELE1, DENND4B, DENR, DEPP1, DERA, DERL1, DERL2, DFFA, DHCR24, DHFR, DHX15, DHX40, DIMT1, DKC1, DKK3, DLAT, DLD, DLG5, DLST, DMTF1, DMXL1, DMXL2, DNAAF5, DNAJA2, DNAJA3, DNAJB1, DNAJB14, DNAJB6, DNAJB9, DNAJC15, DNM1L, DNPEP, DOCK4, DOK5, DPF2, DPM2, DPP3, DPP6, DPP8, DPY19L1, DPY19L4, DPYD, DPYSL3, DR1, DSE, DTNA, DTX4, DUSP1, DUSP14, DUSP22, DUSP6, DUT, DVL3, DYNLT3, E2F3, E2F6, EBAG9, ECHDC1, ECM2, EDNRB, EEIG1, EFCAB14, EFEMP1, EFHC1, EFHD1, EFHD2, EFNA1, EFNB2, EFS, EGFR, EGR1, EHBP1, EHD4, EI24, EID1, EIF1AX, EIF2AK1, EIF2AK3, EIF2S1, EIF2S2, EIF3A, EIF3J, EIF4B, EIF4E, EIF4EBP2, EIF4H, EIF5, EIF5B, EIPR1, ELAVL1, ELF1, ELMO1, ELMO2, ELOA, ELOB, ELOC, EMC1, EMC8, EMP1, ENAH, ENC1, ENDOD1, ENO2, ENTPD6, ENTR1, ENY2, EP300, EPAS1, EPB41L2, EPCIP, EPHA4, EPM2AIP1, EPS15, EPS8, ERBIN, ERGIC2, ERLIN2, ERP29, ESF1, ETF1, ETFRF1, ETV5, EVI2A, EXOC1, EXT2, EXTL2, EZH2, F13A1, F2R, F3, F8, FADD, FADS1, FADS2, FAM107A, FAM111A, FAM120A, FAM131A, FAM222B, FAM32A, FAM53C, FAM89B, FAM8A1, FARP1, FBXL5, FBXL7, FBXO21, FBXO28, FBXO3, FBXO34, FBXO9, FBXW11, FBXW2, FCGR2A, FCHSD2, FDFT1, FDX1, FEM1C, FEZ2, FHL1, FILIP1L, FKBP1A, FLNC, FLOT1, FMR1, FN1, FN3KRP, FNBP1, FNBP1L, FNBP4, FNDC3A, FNDC3B, FNDC4, FOS, FOXG1, FOXO1, FRYL, FSCN1, FSTL1, FTO, FUBP3, FUCA1, FUS, FUT8, FXR1, FZD3, FZD7, G3BP1, G3BP2, GAB2, GABBR1, GADD45A, GAL3ST4, GALNS, GALNT1, GALNT7, GANAB, GAP43, GAPVD1, GARRE1, GATAD1, GATAD2A, GATM, GBE1, GBP1, GBP2, GCA, GCC2, GCLC, GCLM, GDI1, GDI2, GEM, GET1, GFAP, GFPT2, GGA1, GGPS1, GHITM, GID8, GIMAP4, GINS1, GIPC1, GLDC, GLG1, GLIPR1, GLRX, GLRX5, GLUD1, GMFB, GNA12, GNAI2, GNAI3, GNB1, GNG12, GNG4, GNPDA1, GNS, GOLGA4, GOLGA8A, GOLGB1, GOLM1, GOLPH3, GOLPH3L, GOLT1B, GORASP1, GORASP2, GOSR1, GOT1, GOT2, GPATCH8, GPBP1L1, GPD1L, GPI, GPKOW, GPNMB, GPR137B, GPRASP1, GPRC5B, GPX3, GPX7, GRAMD2B, GRB10, GRB2, GRIA2, GRPEL1, GRSF1, GSK3B, GSPT1, GSPT2, GSTA4, GSTM3, GTF2A2, GTF2B, GTF2E1, GTF2E2, GTF2H1, GTF2H5, GTF2I, GTF3C1, GTF3C2, GYG1, GYS1, H1-0, H2BC21, HABP4, HACD2, HACD3, HADH, HADHA, HARS1, HARS2, HCCS, HCLS1, HDAC1, HDAC2, HDAC9, HDDC2, HDGF, HDGFL3, HDHD5, HDLBP, HEATR1, HECA, HECTD3, HEG1, HELZ, HERC2, HEXA, HGSNAT, HK1, HLA-DPB1, HLTF, HMBOX1, HMGB2, HMGB3, HMGCR, HMGN4, HMOX1, HNRNPA0, HNRNPC, HNRNPDL, HOMER1, HPRT1, HPS5, HRH1, HS1BP3, HS2ST1, HSD17B11, HSDL2, HSPA2, HSPA9, HSPB8, HSPBAP1, HSPH1, HYOU1, IBTK, ICE1, ICE2, ICMT, ID1, ID2, ID4, IDH1, IDH3A, IER2, IER5, IFI44L, IFIT5, IFNGR2, IFRD1, IFT57, IFT88, IGF2BP2, IGF2R, IGFBP3, IGFBP4, IGFBP5, IGSF3, IL10RB, IL13RA1, ILF3, IMMT, IMPA1, ING3, INHBB, INPP5A, INPP5F, INSIG1, INSIG2, INSM1, IPO9, IQGAP1, IRAK1, IRF9, IRS2, ISCA1, ISOC1, ITFG1, ITGA5, ITGA6, ITGB1BP1, ITM2A, ITM2C, ITPKB, ITPRID2, IVNS1ABP, JADE1, JAG1, JAK1, JAM3, JMJD1C, JOSD1, JPT1, JTB, JUN, JUNB, KBTBD11, KBTBD2, KCMF1, KCNJ16, KCNJ2, KCTD12, KCTD3, KCTD5, KDELR2, KHDC4, KHDRBS3, KHSRP, KIAA0232, KIDINS220, KIF13B, KIF1A, KIF1B, KIF2A, KIF3B, KIF5B, KIF5C, KIFBP, KLC1, KLF10, KLF2, KLF6, KLHDC3, KLHL2, KLHL21, KLHL23, KLHL9, KMT5B, KPNA1, KPNA2, KPNA3, KPNB1, KRAS, KRR1, KRT10, KYAT3, LAGE3, LAMC1, LAMP1, LAMP2, LANCL1, LANCL2, LAPTM5, LARP1, LARS1, LASP1, LBR, LDOC1, LEMD3, LEPROT, LEPROTL1, LETMD1, LHFPL2, LHFPL6, LIMA1, LIMCH1, LIMS1, LITAF, LMAN2L, LMO2, LMO3, LMO4, LPL, LRIG1, LRP1, LRP4, LRPAP1, LRPPRC, LRRC40, LRRC59, LRRC8D, LRRFIP1, LRRTM2, LSAMP, LSG1, LSM1, LSM12, LSM14A, LSM5, LTBP1, LUC7L, LUC7L2, LYN, LYPLA1, LYRM1, LYRM2, LYRM4, LYZ, LZTFL1, M6PR, MACF1, MACIR, MACROH2A1, MAD2L1, MAEA, MAFB, MAFF, MAGI2, MAML1, MAN1C1, MAN2A1, MAN2B2, MAP1LC3B, MAP2, MAP2K1, MAP3K4, MAP4, MAP4K3, MAP4K4, MAP7D1, MAPK1, MAPK10, MAPK6, MAPRE1, MAPT, MARCHF2, MARCHF3, MARCHF6, MARCHF7, MARCKS, MARF1, MARK3, MARK4, MAT2A, MAT2B, MATN2, MBD3, MBD4, MBNL1, MBP, MCAM, MCFD2, MCL1, MCM3, MCM6, MCTS1, MCUR1, ME2, MEA1, MED1, MED13, MED17, MED21, MED23, MED27, MED28, MED4, MEGF9, MEIS1, MEIS2, MEN1, MEPCE, METAP1, METAP2, MEX3C, MFHAS1, MFN2, MFSD1, MGAT1, MGLL, MGP, MGRN1, MID1, MID1IP1, MIEF1, MINPP1, MIS12, MKNK1, MKNK2, MKRN1, MKRN2, MLC1, MMD, MMP2, MMUT, MNT, MOAP1, MOB4, MOCS2, MORC3, MOSPD1, MOXD1, MPC1, MPC2, MPDU1, MPDZ, MPHOSPH6, MPP1, MRC2, MREG, MRFAP1L1, MRM2, MRPL11, MRPL15, MRPL17, MRPL19, MRPL22, MRPL24, MRPL28, MRPL34, MRPL35, MRPL42, MRPL49, MRPL57, MRPL9, MRPS10, MRPS11, MRPS14, MRPS16, MRPS18B, MRPS2, MRPS27, MRPS35, MRPS7, MRTFB, MRTO4, MS4A4A, MS4A6A, MSMO1, MSN, MSRA, MSRB1, MSRB2, MSX1, MTCH2, MTCP1, MTDH, MTERF1, MTHFD2, MTMR1, MTMR2, MTMR4, MTMR6, MTMR9, MTREX, MTUS1, MXI1, MXRA5, MXRA8, MYCBP2, MYD88, MYDGF, MYH10, MYLK, MYO10, MYO1B, MYO6, NAP1L1, NAP1L3, NAP1L4, NAPA, NASP, NAT10, NAV2, NBN, NBR1, NCALD, NCAN, NCBP2, NCK2, NCOA1, NCOA6, NCOR1, NDE1, NDEL1, NDN, NDP, NDRG1, NDRG2, NDRG3, NDRG4, NDUFA10, NDUFA5, NDUFA9, NDUFC2, NECAP1, NECAP2, NEDD8, NEDD9, NEK4, NELL2, NETO2, NEU1, NFASC, NFE2L1, NFIB, NFIC, NFIL3, NGDN, NGLY1, NIBAN1, NID1, NINJ1, NIPSNAP1, NIPSNAP2, NISCH, NKAPD1, NKRF, NKTR, NKX2-2, NLGN1, NLGN4X, NME4, NOL8, NONO, NOTCH1, NOTCH2, NOVA1, NPC1, NPEPPS, NPLOC4, NPTN, NPTX2, NR2E1, NR2F2, NR3C1, NRAS, NRCAM, NREP, NRIP1, NRN1, NSF, NSFL1C, NSMAF, NSUN5, NT5C2, NT5E, NTRK2, NUAK1, NUCB1, NUDT11, NUDT3, NUDT4, NUP133, NUP153, NUP43, NUP54, NUSAP1, NXT2, OAZ2, ODR4, OGA, OGDH, OGFOD1, OPA1, OPTN, ORMDL2, OS9, OSBP, OSBPL11, OSBPL1A, OSBPL8, OSBPL9, OSER1, OSTM1, OTUB1, OXCT1, OXR1, OXSR1, P4HA1, P4HB, PA2G4, PABPN1, PACSIN2, PADI2, PAF1, PAFAH1B1, PAICS, PAIP1, PAK2, PALLD, PANK2, PAPOLA, PAQR3, PARN, PARP1, PARVA, PAX6, PBK, PBRM1, PBX3, PCDH17, PCDH9, PCLAF, PCM1, PCMT1, PCNP, PCYOX1, PCYOX1L, PDCD10, PDCD6, PDCD6IP, PDE4B, PDE6D, PDE8A, PDE8B, PDGFA, PDGFC, PDGFRA, PDHA1, PDHX, PDIA6, PDPN, PDXDC1, PDXK, PDZD2, PEF1, PEG10, PELI1, PELO, PEPD, PER1, PEX12, PEX19, PEX3, PFKFB3, PFKM, PFKP, PGK1, PGRMC1, PGRMC2, PHB1, PHC1, PHC2, PHF1, PHF11, PHF2, PHF20, PHF21A, PHIP, PHKB, PHLDA1, PID1, PIGK, PIK3R1, PIN4, PINK1, PIP5K1C, PIPOX, PITPNA, PITPNB, PITPNC1, PJA1, PJA2, PKD2, PKIA, PKN2, PLAT, PLEKHA5, PLEKHB1, PLEKHB2, PLEKHF2, PLLP, PLOD1, PLOD2, PLP1, PLPBP, PLPP1, PLPP3, PLPPR4, PLS3, PLSCR3, PLSCR4, PMM1, PMPCB, PNMA1, PNMA2, PNN, PNO1, PNPO, PNRC1, PNRC2, PODXL, POGK, POGZ, POLA1, POLD3, POLDIP2, POLE3, POLI, POLR2E, POLR2F, POLR2H, POLR2J, POLR2K, POLR3B, POLR3K, POMGNT1, POP4, POSTN, POT1, POU3F2, PPA2, PPCS, PPIC, PPID, PPIF, PPM1D, PPM1G, PPME1, PPP1CB, PPP1R10, PPP1R11, PPP1R12A, PPP1R3C, PPP2CA, PPP2CB, PPP2R2A, PPP2R5C, PPP2R5E, PPP3CA, PPP3CB, PPP4R1, PPP6C, PRAF2, PRC1, PRDX3, PREB, PRELID3B, PREPL, PRKACB, PRKAG1, PRKAR1A, PRKAR2B, PRKD1, PRKDC, PRKRA, PRKRIP1, PRNP, PROM1, PROS1, PRPF4, PRPF40A, PRPS1, PRPS2, PRPSAP1, PRPSAP2, PRR13, PRRC1, PRUNE2, PSAT1, PSD3, PSEN1, PSIP1, PSMA5, PSMD10, PSMD3, PSMD5, PSMD7, PSMD8, PSMD9, PSME3, PSMF1, PTBP1, PTCD3, PTDSS1, PTK2, PTP4A1, PTPA, PTPN11, PTPN13, PTPN4, PTPRE, PTPRF, PTPRK, PTPRM, PTX3, PUM1, PUM2, PUS7, PXDN, PYGB, PYROXD1, QDPR, QKI, R3HDM2, RAB11A, RAB14, RAB1A, RAB1B, RAB20, RAB21, RAB22A, RAB2A, RAB3GAP1, RAB3GAP2, RAB40B, RAB4A, RAB5A, RAB5B, RAB5C, RAB7A, RAB8A, RAB9A, RABGAP1, RABGEF1, RACGAP1, RAD1, RAD21, RAD23B, RAF1, RAI14, RALA, RALB, RALBP1, RALGDS, RALY, RAMP1, RANBP2, RANBP6, RANBP9, RAP1A, RAP1GDS1, RAP2A, RAP2B, RAP2C, RASA1, RASSF2, RB1CC1, RBBP4, RBBP6, RBBP8, RBL2, RBM12, RBM15B, RBM22, RBM23, RBM25, RBM26, RBM3, RBM34, RBM5, RBM7, RBM8A, RBMS1, RBX1, RCAN1, RCAN2, RCBTB1, RCBTB2, RCHY1, RCN1, RCN2, RDH11, RDX, REEP1, REEP5, REPIN1, RER1, RETREG2, RETREG3, RETSAT, REV1, REV3L, RFC2, RFK, RFTN1, RFX5, RGL1, RGPD5, RGS1, RGS19, RGS2, RGS5, RHEB, RHOBTB3, RHOC, RHOG, RHOQ, RHOT1, RIC8A, RIDA, RIN2, RIOK3, RIOX2, RIT1, RLF, RLIG1, RMDN1, RMI1, RNASEH1, RND3, RNF10, RNF103, RNF11, RNF111, RNF13, RNF138, RNF139, RNF14, RNF24, RNF34, RNF38, RNF4, RNF40, RNF44, RNF7, RNH1, RNPS1, RO60, ROBO1, ROCK1, RPA1, RPA2, RPL28, RPN1, RPP30, RPS6KA2, RPS6KC1, RRAGA, RRAGD, RRM2, RRS1, RSAD1, RSBN1, RSL1D1, RSRC1, RSRC2, RSU1, RTCA, RTN1, RUBCN, RUFY1, RUFY3, RUSC1, RWDD2B, RYBP, S100PBP, SACM1L, SACS, SAE1, SALL1, SALL2, SAP130, SAP18, SAP30BP, SAR1A, SAR1B, SART1, SART3, SASH1, SATB1, SATB2, SCAMP1, SCARB2, SCCPDH, SCD, SCG5, SCIN, SCN3A, SCNM1, SCP2, SCRN1, SDC2, SDC3, SDC4, SDHC, SDHD, SEC14L1, SEC16A, SEC22B, SEC23A, SEC23B, SEC24A, SEC24B, SEC24C, SEC61A1, SEC63, SEH1L, SELENOT, SEMA5A, SEPHS1, SEPHS2, SEPTIN10, SEPTIN11, SEPTIN8, SEPTIN9, SERBP1, SERINC3, SERP1, SERPINA1, SERPINE1, SERPINH1, SERTAD2, SESN1, SETD1B, SETD3, SETD5, SETX, SF1, SF3A1, SF3A3, SFPQ, SFXN1, SGCB, SGSM2, SGTA, SH2B3, SH3BGR, SH3BGRL, SH3BP4, SH3BP5, SH3GL1, SH3GLB1, SH3YL1, SHC1, SHMT2, SHOC2, SHQ1, SHROOM2, SHTN1, SIAH1, SIDT2, SINHCAF, SLA, SLBP, SLC11A2, SLC12A7, SLC16A1, SLC1A2, SLC1A4, SLC20A1, SLC24A3, SLC25A12, SLC25A13, SLC25A32, SLC25A36, SLC25A38, SLC25A4, SLC25A44, SLC25A46, SLC26A2, SLC2A1, SLC2A10, SLC30A9, SLC31A1, SLC31A2, SLC35A5, SLC35D2, SLC35E3, SLC38A1, SLC39A1, SLC39A14, SLC39A6, SLC41A3, SLC4A4, SLC6A1, SLC7A5, SLC9A6, SLTM, SMAD1, SMAD2, SMAD4, SMARCA4, SMARCA5, SMARCC2, SMARCE1, SMC4, SMC5, SMC6, SMIM7, SMNDC1, SMS, SMURF2, SMYD2, SNAP25, SNAP29, SNN, SNRK, SNRPB2, SNRPD1, SNRPD3, SNRPE, SNU13, SNW1, SNX10, SNX11, SNX19, SNX2, SNX27, SNX4, SNX5, SNX6, SOBP, SOCS2, SOD2, SON, SORD, SORL1, SOX11, SOX2, SOX4, SOX9, SP3, SPAG9, SPART, SPECC1L, SPEN, SPG11, SPG21, SPG7, SPIN1, SPOCK1, SPOP, SPRY1, SPRY2, SPRY4, SPTLC1, SPTSSA, SQSTM1, SRP19, SRP72, SRPK2, SRPRA, SRPRB, SRPX, SRR, SS18L1, SS18L2, SSBP2, SSPN, SSR1, SSR3, SSRP1, ST13, STAG1, STAG2, STAM, STAMBP, STAT1, STAT3, STAU1, STEAP3, STK17A, STK24, STK25, STK38L, STK39, STMN1, STOM, STON1, STX12, STX18, STXBP1, SUCLG2, SUCO, SUMO1, SUMO3, SUMO4, SUPT16H, SUPT4H1, SUPT7L, SUSD6, SUZ12, SV2A, SWAP70, SYF2, SYNCRIP, SYNE2, SYNGR2, SYNJ2BP, SYPL1, SYT11, TAF11, TAF15, TAF2, TAF7, TAGLN, TAGLN2, TANK, TAOK3, TAPBP, TARDBP, TASOR, TASOR2, TATDN2, TAX1BP1, TBC1D15, TBC1D9B, TBK1, TBL2, TBPL1, TCAF1, TCERG1, TCF4, TCFL5, TCIM, TCTA, TCTN3, TDG, TENM4, TENT5A, TERF1, TERF2, TEX2, TEX261, TFB2M, TFE3, TFG, TFRC, TGFB1I1, TGFBI, TGIF1, TGOLN2, THAP11, THAP12, THBS2, THOC2, THTPA, THUMPD1, THY1, TIA1, TIGAR, TIMM13, TIMM17A, TIMP2, TIMP3, TIPARP, TIPRL, TJP1, TJP2, TLCD3A, TM4SF1, TM9SF3, TMBIM1, TMBIM4, TMCO1, TMED2, TMED3, TMED5, TMED7, TMED9, TMEM100, TMEM106B, TMEM109, TMEM123, TMEM127, TMEM131, TMEM135, TMEM14A, TMEM165, TMEM168, TMEM176A, TMEM184B, TMEM248, TMEM255A, TMEM33, TMEM41B, TMEM43, TMEM47, TMEM50A, TMEM50B, TMEM70, TMEM87A, TMEM97, TMEM9B, TMOD1, TMT1A, TNFAIP6, TNFRSF21, TNIK, TNIP1, TNIP2, TNKS2, TNPO1, TNPO3, TNS3, TOB1, TOB2, TOMM20, TOMM70, TOP1, TOP2A, TOPBP1, TOPORS, TOR1A, TOR1AIP1, TOR1B, TP53BP2, TPCN1, TPD52, TPD52L2, TPM4, TPP1, TPP2, TPR, TPST1, TPST2, TPX2, TRAK2, TRAM1, TRIAP1, TRIB1, TRIB2, TRIM13, TRIM2, TRIM22, TRIM24, TRIM27, TRIM33, TRIM37, TRIM44, TRIM8, TRIM9, TRIOBP, TRPS1, TSC1, TSC22D3, TSEN34, TSFM, TSLIG3A, TSN, TSNAX, TSPAN12, TSPAN13, TSPAN14, TSPAN31, TSPAN6, TSPAN7, TSPYL1, TSPYL4, TSR2, TTC13, TTC19, TTC3, TTC4, TUBB2B, TUBB6, TUFM, TULP3, TUT7, TWF1, TXLNA, TXN2, TXNDC15, TXNIP, TXNL4A, TXNRD1, UBAC1, UBAP1, UBAP2, UBE2A, UBE2B, UBE2D2, UBE2D3, UBE2E3, UBE2G1, UBE2H, UBE2L3, UBE2L6, UBE2N, UBE2Q1, UBE2V2, UBE2W, UBE2Z, UBE3A, UBE3C, UBE4A, UBL3, UBN1, UBP1, UBR5, UFD1, UFL1, UFM1, UGDH, UNC119B, UNC13B, UNG, UPF3A, UPF3B, UQCC1, UQCRB, URI1, URM1, USF2, USO1, USP10, USP13, USP14, USP16, USP22, USP25, USP3, USP33, USP34, USP4, USP47, USP7, USP8, USP9X, UTP11, UTP14C, UXS1, VAMP3, VAPA, VAPB, VAT1, VCAM1, VCAN, VCP, VDAC1, VDAC3, VEGFA, VEZF1, VGLL4, VPS13C, VPS26A, VPS37B, VPS37C, VPS45, VPS4A, VPS4B, VPS52, WAC, WARS1, WASF1, WASF3, WASHC4, WASHC5, WBP11, WBP1L, WBP2, WDR1, WDR19, WDR26, WDR3, WDR41, WDR45B, WDR47, WDR7, WDR73, WDR82, WEE1, WFS1, WIPF2, WIPI1, WIPI2, WNK1, WNT5A, WSB1, WSB2, WSCD1, WTAP, WWC3, XBP1, XKR8, XPC, XPO1, XPO6, XRCC5, YARS1, YBX3, YEATS2, YES1, YIPF5, YIPF6, YKT6, YLPM1, YME1L1, YPEL5, YRDC, YTHDC1, YTHDF1, YTHDF2, YTHDF3, YWHAE, YWHAH, YY1, ZBTB11, ZBTB20, ZBTB35, ZBTB38, ZBTB5, ZC3H11A, ZC3H14, ZC3H7A, ZC3HAV1, ZCCHC10, ZCCHC8, ZDHHC14, ZDHHC6, ZDHHC7, ZEB1, ZFAND3, ZFAND5, ZFP36, ZFP36L1, ZFR, ZFYVE16, ZFYVE21, ZHX2, ZIC1, ZKSCAN1, ZMAT3, ZMIZ1, ZMPSTE24, ZMYM3, ZMYM4, ZMYND11, ZMYND8, ZNF106, ZNF12, ZNF140, ZNF146, ZNF148, ZNF189, ZNF195, ZNF207, ZNF22, ZNF226, ZNF263, ZNF266, ZNF274, ZNF292, ZNF302, ZNF331, ZNF395, ZNF410, ZNF43, ZNF532, ZNF544, ZNF562, ZNF580, ZNF587, ZNF606, ZNF611, ZNF665, ZNF706, ZNF83, ZNF91, ZSCAN18, ZWINT, ZZZ3
